Paper: PMC6961217
Source: Rummagene, which extracts columns of genes from supplementary tables. Genes are given as human symbols even where the study used another organism, and not in the table's order.

Column: mmc2.xlsx-Sheet1-Gene_names
Caption: Supplementary data 2
Genes (443): AAAS, ABCD3, ABCE1, ABCF1, ACIN1, ACSL3, ADAR, ADSL, AFDN, ALB, ALKBH5, AMOT, ANAPC1, ANAPC7, ANLN, ARCN1, ARID3B, ARIH1, ATAD3A, ATAD3B, ATG4B, ATP1A1, ATXN10, BAZ1A, BCLAF1, BPTF, BRD8, BZW2, C12orf56, CALD1, CALML5, CAMSAP3, CAND1, CAPRIN1, CASP14, CC2D1A, CCAR1, CCDC47, CCNB1, CCT2, CCT3, CCT4, CDC20, CDC23, CDC27, CDC6, CDC73, CDKN2AIP, CFL1, CHD4, CHD8, CHEK1, CKAP2, CKAP5, CMAS, COPA, COPB1, COPB2, COPG1, COPG2, COQ8A, CORO1C, CPNE3, CPS1, CPSF7, CREBBP, CSDE1, CSK, CTNND1, CTPS1, CTR9, CWF19L1, DBNL, DBT, DCD, DDX1, DDX17, DDX18, DDX21, DDX41, DDX47, DDX49, DDX5, DDX50, DDX52, DDX54, DDX55, DEK, DENND5A, DHX15, DHX30, DHX33, DHX37, DIDO1, DIS3, DKC1, DLEC1, DLGAP5, DNAJA2, DNAJC1, DNAJC7, DNMT1, DOCK7, DSC1, DSG1, DSP, DTX2, DYNC1H1, EEF1G, EEF2, EGLN1, EIF2AK2, EIF4B, EP300, EXOSC9, FABP5, FAM120B, FAR1, FARSA, FARSB, FASN, FBXL18, FLG2, FLNA, FLNB, FOXC1, FUBP1, FUBP3, G3BP2, G6PD, GART, GATA6, GCN1, GIGYF2, GLDC, GMPS, GNL3, GPKOW, GPS1, GRB10, GRSF1, GRWD1, GTF2I, GTF3C1, GTF3C2, GTF3C3, H4C1, HADHA, HCFC1, HDAC2, HDGFL2, HDLBP, HEATR1, HELLS, HLTF, HNRNPF, HNRNPH1, HNRNPH2, HNRNPK, HNRNPL, HNRNPLL, HNRNPM, HNRNPU, HRNR, HSP90AB1, HSPA5, HSPA8, HSPA9, HSPD1, HSPH1, IDH1, IFIT5, IK, ILF3, IMMT, IMPDH2, INTS3, IQGAP1, IRF2BP2, IRS4, JUP, KATNBL1, KHDRBS1, KHSRP, KIF20A, KIF22, KIF23, KIF2A, KIF2C, KIF4A, KIFC1, KMT2B, KPNA2, KPNA3, KPNB1, KPRP, KRT1, KRT10, KRT14, KRT16, KRT17, KRT2, KRT5, KRT6A, KRT9, LBR, LEMD2, LETM1, LGALS7, LIG3, LMF2, LMNB1, LRPPRC, LRRC40, LRRC41, LRWD1, LSM14A, LUC7L2, LUC7L3, LYZ, MAP4, MAP7D3, MAT2A, MATR3, MAZ, MBD4, MCM3, MCM5, MDC1, MDN1, MED23, MEN1, MKI67, MOGS, MRE11, MSH2, MSH3, MSH6, MTA2, MTHFD1, MTHFD1L, MTPAP, MYBBP1A, MYH10, MYH9, MYO1B, MYO1C, NAA15, NAE1, NASP, NCBP1, NCCRP1, NKRF, NOC2L, NOC4L, NOL11, NOM1, NONO, NOP14, NOP2, NOP58, NSUN2, NUCLEOLIN, NUP155, NUP50, OCRL, OGT, ORC3, ORC5, PARP1, PDCD11, PDLIM7, PDS5A, PFAS, PHF8, PIAS4, PIP5K1A, PKN3, PKP1, PLCB3, PLK1, PLS3, PMPCB, POLDIP3, POLR1A, POLRMT, POP1, PPP1R10, PPP2R1A, PPP5C, PRC1, PRKDC, PRP4K, PRPF31, PRPF38B, PRPF40A, PRRC2A, PSIP1, PTBP1, PUF60, QRICH1, RACGAP1, RAD18, RAD50, RAN, RANGAP1, RBBP4, RBBP5, RBBP7, RBM14, RBM15, RBM22, RBM25, RBM26, RBM39, RBPJ, RCC1, RCC2, RECQL, RFC1, RING1, RIOX2, RNF40, RNMT, RPL3, RPL4, RPN1, RPS3, RRP1, RRP12, RRP1B, RTCB, RUVBL1, RUVBL2, RXRB, S100A8, S100A9, SCRIB, SEC63, SERBP1, SF1, SF3B1, SF3B2, SF3B3, SFPQ, SGPL1, SHPRH, SLC16A1, SLC25A13, SLC25A3, SLTM, SMAP1, SMC1A, SMC2, SMC3, SMC4, SMCHD1, SMPD4, SMU1, SNRNP200, SNW1, SP1, SP3, SP9, SPTAN1, SRBD1, SRP68, SRP72, SRRM2, SRSF11, SRSF7, STT3A, TARS2, TBL3, TCERG1, TCOF1, TCP1, TERF2IP, TFCP2, THNSL1, THOC2, THRAP3, TMPO, TOE1, TOP2B, TOR1AIP1, TPX2, TRAP1, TRIM24, TRIM28, TRIP12, TRIP6, TRRAP, TSLIG3A, TSR1, TTN, TUBA1C, TUBAL3, TUBB, TUBB4A, TUBB4B, TUBB6, TUBB8, TXLNA, U2AF2, U2SURP, UBA1, UBA3, UBAP2L, UBE2L3, UBP1, UBTF, UBXN4, UHRF1, UPF3B, UTP18, UTP20, VEZF1, VIM, VRK1, VRK3, WAPL, WDR48, WIZ, WTAP, XIRP2, XPO1, XRCC5, XRCC6, XRN2, YBX1, YME1L1, YTHDC2, YTHDF2, ZC3H18, ZC3HAV1, ZFR, ZKSCAN8, ZNF143, ZNF207, ZNF281, ZNF598, ZNF768

Column: mmc3.xlsx-Sheet1-Gene_names
Caption: Supplementary data 3
Genes (430): AAAS, ABCD3, ABCE1, ABCF1, ACIN1, ACSL3, ADAR, ADSL, AFDN, ALKBH5, AMOT, ANAPC1, ANAPC7, ANLN, ARCN1, ARID3B, ARIH1, ATAD3A, ATAD3B, ATG4B, ATP1A1, ATXN10, BAZ1A, BCLAF1, BPTF, BRD8, BZW2, C12orf56, CALD1, CALML5, CAMSAP3, CAND1, CAPRIN1, CASP14, CC2D1A, CCAR1, CCDC47, CCNB1, CCT2, CCT3, CCT4, CDC20, CDC23, CDC27, CDC6, CDC73, CDKN2AIP, CFL1, CHD4, CHD8, CHEK1, CKAP2, CKAP5, CMAS, COPA, COPB1, COPB2, COPG1, COPG2, COQ8A, CORO1C, CPNE3, CPS1, CPSF7, CREBBP, CSDE1, CSK, CTNND1, CTPS1, CTR9, CWF19L1, DBNL, DBT, DCD, DDX1, DDX17, DDX18, DDX21, DDX41, DDX47, DDX49, DDX5, DDX50, DDX52, DDX54, DDX55, DEK, DENND5A, DHX15, DHX30, DHX33, DHX37, DIDO1, DIS3, DKC1, DLEC1, DLGAP5, DNAJA2, DNAJC1, DNAJC7, DNMT1, DOCK7, DSC1, DSG1, DSP, DTX2, DYNC1H1, EEF1G, EEF2, EGLN1, EIF2AK2, EIF4B, EP300, EXOSC9, FABP5, FAM120B, FAR1, FARSA, FARSB, FASN, FBXL18, FLNA, FLNB, FOXC1, FUBP1, FUBP3, G3BP2, G6PD, GART, GATA6, GCN1, GIGYF2, GLDC, GMPS, GNL3, GPKOW, GPS1, GRB10, GRSF1, GRWD1, GTF2I, GTF3C1, GTF3C2, GTF3C3, H4C1, HADHA, HCFC1, HDAC2, HDGFL2, HDLBP, HEATR1, HELLS, HLTF, HNRNPF, HNRNPH1, HNRNPH2, HNRNPK, HNRNPL, HNRNPLL, HNRNPM, HNRNPU, HSP90AB1, HSPA5, HSPA8, HSPA9, HSPD1, HSPH1, IDH1, IFIT5, IK, ILF3, IMMT, IMPDH2, INTS3, IQGAP1, IRF2BP2, IRS4, JUP, KATNBL1, KHDRBS1, KHSRP, KIF20A, KIF22, KIF23, KIF2A, KIF2C, KIF4A, KIFC1, KMT2B, KPNA2, KPNA3, KPNB1, KPRP, LBR, LEMD2, LETM1, LGALS7, LIG3, LMF2, LMNB1, LRPPRC, LRRC40, LRRC41, LRWD1, LSM14A, LUC7L2, LUC7L3, LYZ, MAP4, MAP7D3, MAT2A, MATR3, MAZ, MBD4, MCM3, MCM5, MDC1, MDN1, MED23, MEN1, MKI67, MOGS, MRE11, MSH2, MSH3, MSH6, MTA2, MTHFD1, MTHFD1L, MTPAP, MYBBP1A, MYH10, MYH9, MYO1B, MYO1C, NAA15, NAE1, NASP, NCBP1, NCCRP1, NKRF, NOC2L, NOC4L, NOL11, NOM1, NONO, NOP14, NOP2, NOP58, NSUN2, NUCLEOLIN, NUP155, NUP50, OCRL, OGT, ORC3, ORC5, PARP1, PDCD11, PDLIM7, PDS5A, PFAS, PHF8, PIAS4, PIP5K1A, PKN3, PKP1, PLCB3, PLK1, PLS3, PMPCB, POLDIP3, POLR1A, POLRMT, POP1, PPP1R10, PPP2R1A, PPP5C, PRC1, PRKDC, PRP4K, PRPF31, PRPF38B, PRPF40A, PRRC2A, PSIP1, PTBP1, PUF60, QRICH1, RACGAP1, RAD18, RAD50, RAN, RANGAP1, RBBP4, RBBP5, RBBP7, RBM14, RBM15, RBM22, RBM25, RBM26, RBM39, RBPJ, RCC1, RCC2, RECQL, RFC1, RING1, RIOX2, RNF40, RNMT, RPL3, RPL4, RPN1, RPS3, RRP1, RRP12, RRP1B, RTCB, RUVBL1, RUVBL2, RXRB, S100A8, S100A9, SCRIB, SEC63, SERBP1, SF1, SF3B1, SF3B2, SF3B3, SFPQ, SGPL1, SHPRH, SLC16A1, SLC25A13, SLC25A3, SLTM, SMAP1, SMC1A, SMC2, SMC3, SMC4, SMCHD1, SMPD4, SMU1, SNRNP200, SNW1, SP1, SP3, SP9, SPTAN1, SRBD1, SRP68, SRP72, SRRM2, SRSF11, SRSF7, STT3A, TARS2, TBL3, TCERG1, TCOF1, TCP1, TERF2IP, TFCP2, THNSL1, THOC2, THRAP3, TMPO, TOE1, TOP2B, TOR1AIP1, TPX2, TRAP1, TRIM24, TRIM28, TRIP12, TRIP6, TRRAP, TSLIG3A, TSR1, TTN, TUBA1C, TUBAL3, TUBB, TUBB4B, TUBB6, TUBB8, TXLNA, U2AF2, U2SURP, UBA1, UBA3, UBAP2L, UBE2L3, UBP1, UBTF, UBXN4, UHRF1, UPF3B, UTP18, UTP20, VEZF1, VIM, VRK1, VRK3, WAPL, WDR48, WIZ, WTAP, XIRP2, XPO1, XRCC5, XRCC6, XRN2, YBX1, YME1L1, YTHDC2, YTHDF2, ZC3H18, ZC3HAV1, ZFR, ZKSCAN8, ZNF143, ZNF207, ZNF281, ZNF598, ZNF768
